Paper: PMC5675001
Gene lists read by software from the paper's tables and supplementary files (Rummagene). Names were converted to human gene symbols, whatever the organism studied; row order is not kept.

Column: v1.xml-Table_1-Gene_name
Genes (20): AGR2, APMAP, ATP6AP1, CALR, CFB, CYB561, FAM174B, FUCA1, GUSB, HLA-DRB1, LDHA, LGMN, LMBRD1, ORM2, PCYOX1, PLXNB2, PODXL, SCARB1, SYNGR2, TMED10
